Gene lists read by software from the paper's tables and supplementary files (Rummagene). Names were converted to human gene symbols, whatever the organism studied; row order is not kept.

Genes (5): IRF3, IRF7, ISG15, MX1, MX2
Column: 41467_2024_48663_MOESM7_ESM.xlsx-Supplementary_Figure_9d-Supplementary_Figure_9d_mRNA_levels_of_type_I_IFN_signature_and_pro-inflammatory_cytokine_genes

Paper: PMC11164933
